Paper: PMC4969745
Gene lists read by software from the paper's tables and supplementary files (Rummagene). Names were converted to human gene symbols, whatever the organism studied; row order is not kept.

Column: srep30744.nxml--Gene
Caption: to glycemic status transition on BMI at baseline and BMI change are reported in **Table 5**  Interaction between obesity SNPs or GRS and glycemic transition on baseline BMI and change in BMIBMI AT BASELINEAPOEBDNFCDKAL1FANCLFTOGIPRITIH4KAT8LEPRMAPK25NPC1NT5C2NTRK2PCSK1POMCTAL1TCF7L2TFAP2BTNN13KUSP37Genotype scoreCHANGE IN BMIa
Genes (18): TAL1 FANCL PCSK1 BDNF NT5C2 NTRK2 NPC1 TFAP2B KAT8 POMC GIPR LEPR FTO APOE ITIH4 TCF7L2 CDKAL1 USP37
